Paper: PMC12864735
Gene lists read by software from the paper's tables and supplementary files (Rummagene). Names were converted to human gene symbols, whatever the organism studied; row order is not kept.

Column: 41467_2025_67907_MOESM1_ESM.pdf-6-Unnamed_0
Genes (7): CD19, CD163, PTPRC, TMEM119, CD80, CD86, MRC1
